Gene lists read by software from the paper's tables and supplementary files (Rummagene). Names were converted to human gene symbols, whatever the organism studied; row order is not kept.

Genes (16): CADPS, ELAVL2, FGF13, GBE1, PRKAR2B, RAB3C, RGS4, SLC10A4, SLC2A13, SLC6A3, STMN2, SV2B, SYNGR3, SYT1, TH, UNC13C
Column: sj-pdf-1-bbi-10.1177_11779322261489966.pdf-0-Gene; sj-pdf-1-bbi-10.1177_11779322261489966.pdf-0-Gene_name

Genes (16): CADPS, DDC, GBE1, KCNJ6, PCDH8, PIP5K1B, RAB3C, SCG2, SLC18A2, SLC6A3, SV2B, SYT1, TH, TMEM35A, TRIM36, UNC13C
Column: sj-pdf-1-bbi-10.1177_11779322261489966.pdf-1-Unnamed_0; sj-pdf-1-bbi-10.1177_11779322261489966.pdf-1-Unnamed_1

Genes (11): CALM3, DMXL2, FABP7, IRS4, NEFH, RCAN2, RET, SLC18A2, SNCA, VAV3, VSNL1
Column: sj-pdf-1-bbi-10.1177_11779322261489966.pdf-2-ENSG00000132437; sj-pdf-1-bbi-10.1177_11779322261489966.pdf-2-DDC

Genes (13): AKAP12, ANK1, BEX1, CACNB3, DMXL2, FGF13, FUT9, NPTX2, PBX1, PSD3, RGS16, SCN3A, TOX3
Column: sj-pdf-1-bbi-10.1177_11779322261489966.pdf-4-slc18a2

Genes (13): AKAP12, ANK1, COMT, DDC, SCN11A, SCN1A, SCN1B, SCN2A, SCN2B, SCN3A, SCN3B, SCN4A, SLC18A2
Column: sj-pdf-1-bbi-10.1177_11779322261489966.pdf-5-Unnamed_3

Genes (13): ANK1, BEX1, CACNB3, DMXL2, FGF13, FUT9, NPTX2, PBX1, PRKAR2B, PSD3, RABGAP1L, RGS16, TOX3
Column: sj-pdf-1-bbi-10.1177_11779322261489966.pdf-6-ANK1

Genes (16): COMT, DDC, SCN1A, SCN1B, SCN2A, SCN2B, SCN3A, SCN3B, SCN4A, SCN5A, SCN7A, SCN8A, SCN9A, SLC18A2, SNCA, TH
Column: sj-pdf-1-bbi-10.1177_11779322261489966.pdf-8-SNCA

Genes (13): COMT, DDC, SCN11A, SCN1A, SCN1B, SCN2A, SCN2B, SCN3A, SCN3B, SCN4A, SLC18A2, SNCA, TH
Column: sj-pdf-1-bbi-10.1177_11779322261489966.pdf-9-TH

Genes (7): PRKRIP1, PSD3, RGS6, SLC18B1, SNCA, THAP7, THRA
Column: sj-pdf-1-bbi-10.1177_11779322261489966.pdf-10-PBX1

Genes (8): ANK1, CACNB3, FGF13, NPTX2, SCN3A, SLC18A2, SNCA, TH
Column: sj-pdf-1-bbi-10.1177_11779322261489966.pdf-12-name

Paper: PMC13724851
